Paper: PMC13698973
Source: Rummagene, which extracts columns of genes from supplementary tables. Genes are given as human symbols even where the study used another organism, and not in the table's order.

Column: v1.xml-Table_1-Gene
Genes (6): BGLAP, BMP2, SPP1, GAPDH, VEGFA, COL1A1
